Paper: PMC12721125 (part 21 of 164)
Source: Rummagene, which extracts columns of genes from supplementary tables. Genes are given as human symbols even where the study used another organism, and not in the table's order.

Column: peerj-13-20467-s006.xlsx-c5_go_v2023_2_Hs_symbols-Unnamed_61
Genes (2038): ARHGEF19, SLC32A1, NDUFB5, NRP2, OTUD5, CLEC4E, CA2, SLC17A7, CHAMP1, FIGNL1, CNTROB, DYNLL1, DYNC2I1, PBX1, ATP6V0E2, POLR3A, ARF6, ARHGEF10, OPRL1, LGR6, EGF, DAG1, SUN1, MSL3B, GXYLT2, CYFIP1, CDK5RAP1, PKD1, GRXCR2, SLC6A12, PAX2, THY1, GDF3, SRD5A3, FUT5, EZH2, IGFBP3, PDE2A, FAM107A, LILRA2, CSF3, HIF1A, GP5, VEGFA, RP1, NDST1, ITGB3, CAPN2, CEBPA, ACOX3, ANKRD9, BATF, GPD1, CCL7, FUT7, PLVAP, HERC1, CCDC57, MED7, DENND5B, CHMP6, RFLNB, NDUFA13, CDK5R1, NCOA1, RUVBL1, B3GALT4, EIF3G, ZNF675, RERG, APELA, GTF2F1, TIMP2, NFIB, MTMR6, PLEK, HLA-DRB3, SNAI1, G6PD, SEMA7A, WT1, KLF15, ZNF205, MSL3, MT-ND1, RET, RNF103, CXCL13, FN1, PAK1, NPHP3, DNAAF1, SNAP23, ICAM1, RAB8A, MMP25, CDC6, BTBD8, CSPG5, ANXA8, BBOF1, EIF2B5, SAE1, ARFRP1, ATP5MF, GPI, FFAR2, TWF1, RIPK3, EIF4A2, HAVCR2, GSK3A, GCGR, JAG2, TIAM1, PIN1, ARHGAP15, SCRIB, KCNE1, ESAM, LPIN1, CDK2AP2, NCBP2, DLG3, ANKRD54, CACTIN, CCNT1, INSYN2A, CYP4F8, APEX2, PIK3C2A, ATP6AP1, SPTA1, EIF3K, THOC1, ATP2A2, PDCD10, IRF3, PDCD6IP, CYP3A5, CCBE1, SH2B1, PLOD2, SEMA3D, ISL1, PSMG2, C1D, TAF1, GATB, CX3CR1, JADE1, TMEM231, HCK, XKR4, HPS4, CD27, ATXN2, NSMAF, MED4, MESP1, ERBB2, SLC27A1, LCE3C, HAND2, FGF18, KCNH7, RAPSN, SOCS7, GAL, YTHDF3, HYAL2, GZF1, RBP7, MMP2, DHRS4, SLC39A3, SNCA, TRIM58, ELOVL4, CPA3, STAT6, CCR2, C1GALT1C1, ERCC2, CDK10, PHLDB2, DKK3, DHX36, ZFPM1, C1RL, DNAJB8, SRRD, KCND2, PROX1, STK10, AMFR, INPP5K, ATP4A, SLC2A4, CCN3, ATP6V1D, TCF21, CYP2E1, TAS2R45, NPR1, ARHGAP22, PNPLA7, CLIC4, TGFBR1, COLEC10, FGFR3, MSN, CDC50A, CYP2F1, KEAP1, ALK, COL9A1, NKX2-5, SKIC3, MSTN, IRS2, DLAT, KLF4, PIK3CD, TRMT5, EYA1, CRY1, GREM1, KRT84, DEDD, PIK3CG, NQO1, SIRT4, CLSTN3, PPP6C, OSBPL7, DMXL2, GRIN3A, C1QBP, LGALS9, PIBF1, PRC1, AMOT, TBX2, HNRNPK, ERCC6, DHX30, FGL1, IL34, PSEN1, POMC, MREG, MYO1E, NHERF1, TANC1, CKAP5, MMUT, TENT5C, CD96, HECTD1, SH2B3, MYB, GBA2, FERMT1, MBTPS2, SENP6, TGFB1, TRIM55, CLASP2, CSF1R, ASB2, ZNF345, ADRA2A, NADK, KCNH8, YWHAH, TRPM6, ATP7A, EZH1, HNRNPR, GDF6, BPIFA1, SESTD1, GRM7, PIM1, FLT3, TRIM38, ASAP3, TSG101, SLC71A1, BBS12, SLC27A4, HSPA5, IL21, IFNE, TNF, CFH, PDE4B, MED1, INO80, LRRTM2, PAPOLA, GTSE1, CD44, RPS27L, MACROH2A2, HNRNPA1, GBX1, TFAP2A, IL18R1, EMC8, GTF2H5, IL4, MAG, P2RY6, FGFR1, CPSF1, GOLPH3, MAP2K1, AR, H3-3B, COX7C, PPP3CA, FERMT2, F2R, AP1AR, PAX8, BCAS3, BMP8A, APCS, CHIT1, TRPM4, CDKN2B, XCL1, KLF7, SIRT6, LRP6, MRPS11, PPP1R36, CCN1, P2RY12, SOD1, KIT, TBX20, ATP5F1D, MIF, SIPA1L1, GSK3B, LEF1, NDUFV1, PCYT1A, CHRNB2, CHMP3, ADCY5, SOD3, NT5C1B, KIF4A, HRK, SLC25A4, STRBP, FRG1, FEZF1, CRACD, FSHB, SAMSN1, HSD17B4, CACNG2, TP53BP1, CHUK, FLRT1, HCN2, DRD2, FMO2, ASXL3, OTULIN, FOXJ1, CUL5, PRDX2, MZB1, CD9, GOT1, APRT, BEX2, USP17L19, CCNB1, TSPO2, ST6GALNAC5, DGKQ, LCE5A, BEST2, WASL, TNFRSF1B, RAMP2, FBXW11, FLT4, AP2M1, TLR7, GRM3, APP, TAF6L, GAB1, MYH6, GIPC1, CHRNB1, ARPC1B, TEX11, CLDN10, RPUSD4, FPGS, MYADM, STMN2, IL1R1, GABRR2, CLTRN, LAMA5, CD14, GTF2H2, FZD5, HCRT, C6orf52, COL25A1, SEC31A, CHI3L1, SLC16A9, CRLF1, NRP1, EIF2S1, NLGN4Y, PRDM2, RGS21, IL12RB1, TRAK2, COX6A1, RAD1, ATF1, IER3IP1, TREX2, PER3, DISP3, AGAP3, ENSA, EIF2B4, OGG1, TNFRSF11B, CABP1, EXOSC6, RAB14, DIXDC1, CKMT1A, NTHL1, DBN1, TBX1, SASS6, CDK11A, INO80E, DCAF8L2, NPY4R2, DAPK3, BPIFB1, TMEM59L, GATA3, NOS1, DDX17, GRM5, KANK2, AZI2, ACOXL, GRIA3, RALBP1, RIOK3, BCL2L1, AMOTL2, SLC38A1, SLC17A2, FFAR4, GATA6, APOBEC3A, FAM86B1, ELAPOR1, BRCA2, COMP, FGA, TEK, RAG1, HLA-F, AMZ2, HERC2, ADHFE1, KCNJ5, JUN, AVPR1A, EPYC, TIMD4, ADCY7, MYD88, PYGL, NTSR1, MACROH2A1, CXCR1, MAPRE3, IGF1, PRKN, CRYAA, BCL11B, LHX2, HAUS3, LAMC2, TCIRG1, IFNL1, ATRX, DCXR, REST, ATP5IF1, PLA2G4D, CD84, SPSB2, MYOG, DNAH2, ELOVL6, ATP2C1, RAX, DHX16, CAPZB, NR1H2, KLF10, GALNT15, BEST3, DCN, DTWD1, TNRC6A, NPM1, DLG4, VEGFC, LBX2, MED12, PM20D2, GABRP, DNM1, TAF11L2, F11R, MYL3, SLC7A1, EPB42, CR1L, SMCR8, BCL6, SPTLC2, SFTPC, KDM6B, SMO, DDX3X, CADM1, SLC38A4, CALHM1, POFUT3, SRD5A1, AGPAT4, FAS, FGF16, EZR, ELAPOR2, HP1BP3, RETREG1, MAGEA2, CCDC63, CCL26, SELE, SYP, BLK, SUPT6H, DPEP1, TYROBP, GUCA1B, GABRG2, ARHGAP33, SNX32, CLRN1, ELK1, PRKCB, CARD10, SLC22A1, TAF12, PLCG2, PPP3CB, HMGCR, FMNL1, INPP5D, SMC1B, GADD45G, UNC13B, DCUN1D1, DST, LONP2, FUT1, ARID1A, EXOC8, PIK3R2, DESI2, GRHPR, GHSR, CFAP20, UBQLN2, PRKCZ, ERI2, ANTKMT, MICU1, ATP2B3, ISG15, F2RL3, NR1H4, MIGA2, DAXX, PLA2G2D, DUSP21, PPFIA2, CLCN3, WNT6, HIPK2, NPRL2, CYP7A1, CDHR2, LARP1, SEMA3C, ITCH, PI4K2A, RTN2, NBL1, E2F1, FASN, THOC5, HMGA2, TP53, ARHGEF18, ZMIZ1, ATXN3, FOXRED1, ANGPTL6, SMYD2, PTK2B, CACNG7, ATP12A, MRPL36, FOXC1, CCDC8, BCL7C, EXOSC9, NOS3, SLC2A3, UBQLN1, FSD1, CHD8, RBM4, MAPK14, KPNA2, DDX31, SERPINA1, C1QC, HNF1B, CALM3, SLC25A36, MBD1, GCH1, CHRM3, OSBPL8, FBN1, NPC1, ARHGEF15, ATP6V0D1, DIO3, ECT2, GPC3, NDUFB10, LAMC3, KIF1A, NUP37, ASPM, C4B, CSF1, FBXW7, CDC42EP4, BRSK2, SSTR4, LMBR1L, PPIE, CD300A, CD55, HACL1, CSH1, ECHS1, BCL9L, RBM15, FGF3, TPM2, NANOG, CABCOCO1, KAT7, PABPC5, TMEM35A, HSPA1B, CCDC47, GALC, CLDN25, LIPA, NT5E, RNF8, AP3D1, SLC29A2, CDCA5, HFE, IPO5, PRKD2, XRCC1, RIC3, PRKCI, SFRP2, OTOP1, BCL11A, ATP6V0D2, SYNGR3, JAK2, SHROOM4, RNF26, FOXN2, EDN1, TSKU, STAM, TLR9, DDR2, CCND1, CXCL12, PASK, LYAR, ANTXRL, PSMC4, TMEM175, TNFSF13, SLC4A9, PTPRS, CHRNA1, FZR1, SRP19, DRG1, ATRIP, APBB1, DLG1, AP2B1, C9orf72, PCARE, SF3A1, MAP1A, IKBKG, ATAD5, CHMP4C, MYC, KDM2B, MET, CREB3, HEG1, CDK5, NLRC3, CCND2, FGFR2, SMAD7, FOXA2, SGPL1, TJP1, SLC5A5, TYW2, CREBL2, KISS1R, MOAP1, GAP43, ARID2, CFLAR, CSRP3, DUSP1, ZDHHC5, OXSR1, PDLIM1, YTHDF2, ALCAM, CTDSPL, SYT3, HDAC7, CEP44, MAPKAPK5, CXCL2, RSAD2, VTN, TERT, VEZT, MAD2L2, INIP, APOA1, CYP11B1, TMEM186, OGT, FMR1, YOD1, GK, SHH, IKBKB, AOAH, ELANE, GABRA2, DYNLT2B, PIK3R1, GNAI1, IDO1, TBXT, BAG5, MMP9, MAPK15, RAB3B, CPTP, DNAJC6, LYN, KHDRBS1, CIB1, AIF1, UBE2T, CNR1, MYF5, PEX5, TMSB4X, CFAP206, ATPSCKMT, MCHR1, TEX261, BECN1, PRKAG2, PTK2, ARR3, NKX2-1, SLC13A5, SEMA6A, NR1D1, SEPTIN11, TMEM67, CASS4, MARCHF7, SAT1, CARTPT, C1QTNF3, BRD7, DHRS7C, ITGA4, BMP6, STOX1, CRYBB2, BBS2, SPATA13, UTP14C, TLR3, RHBDD2, RAB3A, LRRC43, BIN3, ARHGAP45, BUB1, CD3E, SAP30, PTCD2, POTEJ, CHMP7, CASP3, DUSP9, GSTA1, JAG1, DOC2B, ATP6V0A2, PER2, NUMA1, PKM, AKAP12, FGF8, LRFN5, PFKL, CFL2, SYK, KCNA1, SHOX2, RNPEP, CENPV, CLRN2, MAS1, MME, PTPN11, SYCP2, CAB39, WRN, PRRX1, AIFM1, AIF1L, FMO1, RBM39, PRICKLE1, CD8B, ALG9, BANK1, CASK, GPSM3, ACBD3, CAPNS1, BCLAF1, NAA60, GLRB, RNF43, TIGAR, TRAPPC6A, HIPK1, GARIN2, ASS1, PLAT, CHRNA7, CD4, ITGB1BP2, IL17RB, NAA30, MTMR7, SAMTOR, STX2, RBP4, RFX6, SLC38A3, FAM20C, SPIDR, ZRANB3, SMYD1, CD40, NR3C1, TOGARAM1, BMAL1, HTRA2, ANO1, NCR3LG1, IL12B, PROP1, DDX54, NAAA, ARPC5L, NIBAN2, CHCHD4, CHFR, SHARPIN, CYP4F3, UBR4, CNOT3, VPS4A, FCGR3B, COQ6, HACD1, HTR3B, SMAD4, ZBP1, ARHGAP4, CELSR3, CD38, TSC1, CRHBP, GAR1, LEP, AP3S2, CAMKK2, PHB1, VNN1, CNOT1, FUT8, MPEG1, CDKN1B, DPP10, INHA, SLC38A2, SPRY4, SVIP, TAF6, DSP, OSGEPL1, KAT2B, OPHN1, TBC1D20, PRICKLE2, EPHA3, HHLA2, ARHGEF2, PRAP1, APOE, SIRPA, ETNK2, GRIN2D, PAFAH1B1, MYOD1, FLCN, POPDC1, PPP5C, DTNBP1, PYDC2, LRRC8C, IFNB1, ALG5, GBA1, SOX4, TRIOBP, CLIP3, HBG2, FHIT, TMEM107, TM7SF2, PPP2CA, SGCD, PTN, NRXN1, H4C16, CLDN7, SERPINE3, AXL, GJA1, RRS1, ATAT1, PFN2, BTK, SCNN1A, PPM1B, ATAD1, DSCAML1, CAMSAP3, MRPL37, JMJD7, CHST2, RPL10A, IL1B, KCNQ3, DHX15, ITGAX, NPPA, SULF1, COL12A1, GJB3, PTF1A, SHANK2, HRAS, NFE2L2, COL11A2, LPXN, SMARCA1, CAV3, ACSS1, GSDMD, GPD1L, AHCYL1, TYRP1, AP2A2, BAG4, HK2, ATP2B4, ERLEC1, CCR5, BMPR2, ITGB1, NDUFB9, PAQR5, UBXN1, CLSPN, MSL1, CIITA, ZFAND2A, GP1BA, MAP1B, SAA1, ASAP1, PLCB2, HCLS1, RAB3D, PISD, BAG3, CLEC16A, FGFR4, CCNA2, MID2, NCSTN, NOD2, ERBIN, SEPTIN5, LILRB3, FLNA, SNX5, GOLGA8B, FAM170B, SNTA1, GOLGA4, RNF41, MERTK, DUSP28, NPY2R, TDG, USP14, BOD1, ALDH6A1, DRD1, GRIK1, PGAP2, ACOT12, NF1, CHMP1A, ARMCX5-GPRASP2, PILRB, PTGDS, EVL, SMURF1, FGD2, ARAF, CD244, KPNB1, SLA2, STON2, ARRB2, OGFOD1, ALKBH3, ENTPD1, LDB1, HENMT1, PLA2G1B, CLDN17, BCCIP, AMPD2, SLC39A8, TMEM109, PRKCD, CD47, TLR8, RDH13, SPINT1, DCDC2, CLYBL, AREG, IER3, COP1, ATOH7, DOC2A, CNOT6L, CATSPERZ, ARFGEF1, SERPINE2, KANSL1, HBB, CD200R1, RNF183, MACF1, CYP51A1, NHERF4, GNMT, NCAPH, CD1A, CD19, CHD5, CDKN2C, SNIP1, GOLGA8O, HDAC6, CAMK2B, CD93, CENPC, KCNA5, SUV39H1, ZC3H12A, GCDH, SNRPG, ILDR1, ADAM9, KCNJ16, MAPRE1, UROC1, ATP6V1B1, FARP1, MCOLN2, TSSK3, CNOT7, USP50, PLAU, DSTN, GRIN2C, HMGCS2, ITSN2, BIRC3, GDF2, CTSH, CDH18, CCL2, DHODH, CIDEB, VAMP1, TLR10, TERF1, TRIAP1, C8B, DHCR7, ASB11, POT1, SIRT1, DERA, RBM46, CC2D1A, ANXA9, ASIC4, LATS2, NES, TFRC, CACNA1D, DYNC1LI1, PARN, CHRDL1, INPP5J, SIRT7, MUC2, VSIG4, P2RX4, EEF2K, SNX3, PPARA, AOC1, ZCCHC17, GABRA3, ATP5F1E, LAT, RXRA, ERFE, PLA2G10, NDUFB11, SLC7A3, HLA-G, SEPTIN12, TNFSF4, PABPN1, FARP2, GABRB1, DEFB110, CDC73, SERPINF2, TAOK1, HOXD3, BNIP3L, LDLR, NEDD4, REC8, RACK1, FOXE3, TXK, SLC1A4, DDB1, TAB1, PLAAT3, CDH13, CAT, TBX5, CDX2, SIRT2, IL7R, AHNAK, KCNJ11, BCAM, MAGEF1, RPS19, MDK, MAN1A1, RTEL1, HLA-DRA, KDM3B, CYLD, PDGFA, RNF207, HDAC9, DEFB124, DAZAP2, ATF2, HGSNAT, EPHX2, SNF8, H2BC10, ANGPT1, ANKRD24, CAV1, CIRBP, GBP1, NECTIN4, PGAM1, LILRB4, SFXN5, GOLT1B, RHOD, FASLG, CD81, LDLRAP1, HBG1, SNAI2, CDC14C, ARHGAP8, FYN, GHRL, TIMELESS, KCNQ1, RBM24, KLHL3, KCNJ8, CENPK, BTRC, TACR1, COG4, MBTPS1, H1-8, PACS2, VPS13B, CDC20, KCNK2, EME2, GPR17, BMF, LRRK2, KIAA1210, HOXC10, B2M, BAP1, ALDH3B2, CNTNAP1, DHFR, KDR, ISCU, KRTAP12-1, SCG2, BACE1, CYP2C8, SYBU, DCPS, TIRAP, CSF2, SHLD1, SECISBP2, BMP2, FOXP3, ADI1, PPP1R1B, BRK1, VAMP8, CRIP2, ROCK2, POU2F3, CEND1, RRP15, CARM1, RRM1, BHLHE41, MAFB, TSPAN2, GNAO1, GPR35, KCNJ10, CSTA, IRF5, SHROOM3, CNTN1, BAZ1B, TCL1B, MAPK13, CBX4, BTG1, KLHL40, ACSM3, CAMK1D, EGLN2, SF3B4, CCL3L1, HAPLN2, IL6, ERO1A, BNC1, ATM, SALL1, XDH, PPP1R3C, HDGFL3, LIG4, CCR7, RPTOR, AP1G1, FGF1, POLR3C, PCSK9, NLGN2, AZU1, CTNNB1, IFT52, PATJ, IQGAP1, KCNN2, BCL7B, CCNB2, PTGES, NKX3-1, HOXA3, SELENOS, FOXM1, EPHB2, TMEM216, PARP8, RPL3L, ATP5PD, NUMB, SYT7, ANAPC2, PRKAA1, ATP5PF, GRB2, LACRT, FBXO5, APOBEC3G, RAB31, RPL39, COLGALT1, CXCR6, PRKCH, EPB41L3, ATF5, SLAMF1, G6PC2, PTGES3, P4HB, MYO1G, XRN2, MUSK, LRP1, IL2RA, NOCT, LGALS13, TNR, GORASP1, CACNB1, DARS2, HERPUD1, TRIM6, CFAP210, CYTH1, DLG5, FKBP1B, APPBP2, PGLYRP1, AXIN2, CRIPT, MFF, HVCN1, SLCO1B3, CDK5R2, TLR2, SCIMP, METTL4, SLC18A2, SHOC2, ALOX15, BAIAP2, DNHD1, CSNK1E, RELA, EIF2AK2, GDE1, INHBA, FOXO3, KIF2C, PTPN14, ITIH4, PPOX, CREB3L1, FANCC, OXTR, BPHL, NEK2, ATP1B3, EIF2AK4, ARPIN, FSCN3, ARL8A, EPAS1, HSPA1A, BMP4, DUSP10, UTY, PFDN6, RFC5, UCP2, ING1, MYOCD, KIF5B, ASXL1, CDKN2A, FUCA1, CTNNA3, APOC3, VSIR, TBX21, ATP5ME, KCNC2, OR5H14, JPH2, RRP8, RASA4, GPR176, DCP2, CHST14, CNOT9, CCL4, PSMD2, SPPL2C, THBS2, CACNA1B, EDN2, ELOVL2, HS3ST5, MED24, CSDE1, DDAH1, ATP6V1A, CFL1, APOA4, MYO18B, AMBRA1, TMEM41B, ENKD1, CD1D, EXOSC3, TMEM79, KRT34, MPPE1, BACH2, AQP1, ACOT11, F2RL1, DAB2, SLC1A7, CEMIP, SNX27, GAB2, MAGED1, NRROS, FLOT1, DCANP1, MPP7, CDK6, CACNG5, PKD2, MED22, MRNIP, LIF, TMSB4Y, MTHFR, SPTBN4, BPGM, GRHL2, CACNB4, ADCYAP1, CUL4B, GSTM2, GJB2, SF3B3, ATG5, CCDC88A, NR1H3, GCN1, ZC3H8, PYGO2, STX16, MAP3K10, XPO7, TIMM8B, KDM1A, AGT, ORMDL3, PIRT, APOOL, CLDN18, SYNRG, EML1, RARA, MAL, ARHGEF9, BCL10, TP63, DYNLT1, STAC, UGT1A4, C1QL4, MALT1, NUP58, BMX, KEL, PLXNA4, FCGR2B, MAPK1, PXYLP1, USP3, EPGN, THG1L, CLDN5, NOG, LGMN, CLTCL1, MEI4, EPHA10, CDO1, CASZ1, CRKL, PARK7, GPER1, ATP9A, RABGEF1, CITED1, DDX21, SRRM4, CNTLN, C1orf146, SOX17, DDR1, MALRD1, FGF13, TGM2, CD5L, H2BC5, SASH3, P2RY1, CBX6, RAF1, DBF4, FAF1, CRISPLD1, LIPE, RFX8, FXR1, CD5, WNT5A, BAK1, IRAK1, MAP2K4, UNC13D, LRAT, IL17F, STK11, PRPS1L1, SELENOK, LMO3, VPS33B, HDAC1, POMK, FAR1, RANGRF, GZMM, PML, ST3GAL6, FTSJ3, SLC30A3, COL1A1, MFSD2B, BRIP1, IRS1, DNMT3L, ICE1, HOXA11, ECI2, SUMF1, SOCS1, NDUFAB1, GMDS, TFEC, FOXA1, THPO, CYP3A4, OAS3, SERPINE1, SRF, KRT72, ANXA5, JAM2, SPON2, COLEC11, PAK2, DCLK1, HACE1, SLC1A3, RYR1, ASH2L, GOLGA8R, MAPK11, CHMP2A, DKK1, ARNT, ATP2C2, KIF11, HDAC4, KCNRG, COX4I1, UCHL5, PDGFB, ONECUT1, ENY2, CCNY, EPS15L1, PNPT1, UBE2B, EPO, SRI, SDCBP, HSP90B1, NPY5R, ESR2, C5, RAB7A, CD40LG, PHPT1, AP5Z1, FTCD, ZNHIT6, APOB, CPT1C, TRIB2, OR10G6, GPR37L1, CHMP4B, FEZF2, GREM2, ADRB3, GNS, RNF185, CREB1, ITGB2, P2RX1, PARP9, CAPZA2, RBBP5, NOB1, PINK1, CD99, KRT2, SQSTM1, BMPR1A, DTL, ZNF764, ARRB1, OR10X1, COPG1, RAD23A, EPB41L5, ETS1, RPS19BP1, FIS1, CDH5, FAF2, IL23A, ANXA1, KERA, CRIP1, DNASE1L2, CLPTM1, CACNB2, SENP1, MSX2, ANG, F8A2, USH1C, ARX, RIPPLY2, MTOR, GLI3, CEACAM1, SEC22B, BOLA2, SEPTIN7, BBS4, F3, MAGOH, ARID1B, CYB5D1, ECM2, CALCA, KMT2D, IRAK4, SCN5A, CALB2, SRC, CDK5RAP2, TMPRSS6, LHX3, MPO, RESF1, CDC45, ANKH, NOTUM, SLC2A13, TCF7L2, PPP6R2, CAP1, HIPK4, TNNI3, CD247, MRPS25, ALDH1A2, PHF14, C5AR1, MSH2, HTN3, CXCL9, P2RY4, NAA16, SLC26A5, ARHGDIB, TMED7, ARFIP2, SEPTIN9, ANXA3, SUV39H2, CHST4, RDM1, KIF4B, BMERB1, IL10, ARL2BP, SPTLC1, ZNF207, KCNMB4, CD70, TOPBP1, FES, RRAGB, XRCC5, ZFP36L2, E2F4, GLYAT, IFNA10, ATP2B2, DCLK2, ZW10, SRGAP2C, RAB9B, GPAT4, GOLGA8K, RUBCN, XKR7, HAX1, OR10A7, CCL5, MAD2L1, NDUFA5, NT5C3A, ANGPT2, PPP1R35, FOXF1, CHGA, CEACAM20, IK, ATP1A2, POMGNT1, MNS1, VDAC1, CRADD, DEFA5, DYNC2LI1, RPS4X, DCTN2, CCK, RAB11FIP1, BRAF, APOC1, H3C6, CLCN2, RIPK2, ENTPD3, CYP4A11, NOTCH1, AKR1C3, BARD1, AMPD3, KCNJ3, BRCA1, MAPK3, MMP20, CRB2, DNASE1, IFNA6, DCAF1, NOS1AP, MICAL3, RTN4R, GATA1, ANGPTL4, NUTF2, CORO1A, RAET1L, VAMP3, DOCK8, TNFRSF21, LIN28A, LYZL2, USF1, YWHAE, TCAP, INS, SMG5, IGF2R, ASCC2, DMRTA1, CD86, DSG2, VEGFD, NGFR, DHX33, NDUFB2, DKK4, NDUFS1, PPM1E, ZFP36L1, OPN1MW2, BSN, ATOH8, BRD4, KCNN4, BRD2, IL33, CCSAP, ST6GALNAC3, EXOC3, HMGB1, CLOCK, MEX3D, THBS1, TOMM7, RAET1E, AKR1C2, PC, PTGIR, SMAD2, DRD4, CDKL1, MEF2D, RFESD, GDF5, DOCK2, HMSD, BRD1, PLD4, IFNG, EIF6, TGM1, MAPK8IP2, BCAP31, SLC30A2, EIF4E, CSNK2A2, MAN2A1, HIP1R, ALDH1A3, ELAVL1, MORN4, GPR68, NTRK2, P2RX3, BCL2A1, PDIA2, SULT2B1, CALM1, MYBBP1A, PLN, AK3, RPS6KB1, APOH, LGALS3, DDX56, WNK1, ENPP2, RPS16, HOXB7, TRIP13, VDR, IFT20, MT-ND6, DNAJC5, ACSM4, EIF4G2, COPRS, BLOC1S1, DNAH7, LHCGR, TBC1D21, RGN, FCRL3, UBXN2A, LAMC1, ANKRD27, MRPS16, CCL21, KMT2A, KDF1, GBX2, MMP14, BLOC1S3, ZFYVE16, SLC2A1, CCL19, STAT5B, HDAC2, PARP16, MRPL44, RAB13, NPC2, KIF18B, COX8A, STX7, CASR, NECTIN1, GRM8, BDNF, ATG12, LRP8, AP1M2, DAW1, ARHGAP17, GRID2, FAIM2, DHRS3, EDNRB, WNT11, CFAP126, MTRR, CYCS, TWIST1, MDH2, NDUFA3, TCP1, DSCAM, SIX3, FZD1, BCL2, BICDL1, HECW2, DIRAS1
